Gene lists read by software from the paper's tables and supplementary files (Rummagene). Names were converted to human gene symbols, whatever the organism studied; row order is not kept.

Genes (10): ZNF143, FNBP1, ARPC1B, HINFP, KAT2A, TRIP12, SHOC2, CBX1, ASH2L, CSK
Column: 1471-2105-9-467.nxml--MI3
Caption: Supplementary Table 3. For each filtered target of MYC we selected top 5 cofactor (R**2**)  Top 10 most frequently selected coregulators for the 368 verified MYC targets using different methodsSymbolCTPSJTV1MRPL3SSRP1TPX2PSMB7RFC4MCM7HAT1HSPC111

Genes (10): TPP2, TMEM131L, FNBP1, ANKMY2, PSIP1, RAB33A, CD59, HSPB1, MRPL28, SIAH2
Column: 1471-2105-9-467.nxml--BN

Genes (10): WDR62, DNMT1, HAT1, GTF2A2, PSMA3, SRSF1, ADRM1, PSMD14, PSMA4, CCT5
Column: 1471-2105-9-467.nxml--Unnamed_5

Genes (10): AIMP2, HAT1, MCM7, PSMB7, CTPS1, TPX2, NOP16, MRPL3, RFC4, SSRP1
Column: 1471-2105-9-467.nxml--Unnamed_7

Paper: PMC2613931
